Source: Rummagene, which extracts columns of genes from supplementary tables. Genes are given as human symbols even where the study used another organism, and not in the table's order.

Genes (1159): AMER1, NAMPT, DNAI4, TMEM165, HSPB1, CKAP5, NRAS, RAB5C, MYO7A, ARSB, EFHC2, PPP1CA, MAK, SPTLC1, COL11A2, CFAP298, RPS18, NEU1, CC2D2B, DHODH, NMNAT1, CCT3, PIGV, LAMA5, COL2A1, TUBGCP5, PARD3, NF1, ARFIP1, ST13, DDX5, CCT7, FIG4, AK2, NPR2, TNFRSF11B, MAP2K2, KIFC3, PKD2, SPEF1, CSNK1A1, CNDP2, CEP41, UNC5C, HPGD, DNAAF19, TCTN2, EWSR1, TSLIG1, MSI2, STYXL1, BBS12, ODF2, FLNA, TUBGCP6, GLB1, CBY1, CAPSL, DDB1, SUGT1, ADH5, DRC1, BBS5, BZW1, POLR1C, SKIC3, H4C16, MMAB, ATP2B4, CCDC39, NT5E, CEP120, ADD1, PHB2, RS1, NACA, TPH2, IQCH, BPIFA1, DYNC2I2, PRPF38B, FABP7, TUBA1A, DPY30, SERPINH1, IQUB, KPNA5, SMARCB1, ARHGAP31, PDE4DIP, CFAP299, DVL3, TSC2, EXT2, CFAP300, MANBA, NAGLU, NPPC, COL9A3, HSPA1B, DYM, EFNB1, HOXD13, DARS2, SMARCE1, MKKS, RBPJ, MMP9, CELSR3, HSPA9, DYNLRB2, GDF5, DRC2, BBS2, PKD1, POC1B, DLAT, CAPN1, NME9, TMEM38A, PUS7, RTCB, AGBL5, PRDX2, MPND, EFHC1, DLX6, MEOX1, DVL2, TCHH, PIPOX, FBXO11, FIBP, SLC17A5, GLUL, LGALS7, CDC37, COL10A1, SP8, AKR1B1, XYLT1, CPAP, CFTR, DYNC2I1, STEAP3, CEP135, CFAP97, DPP6, NDE1, TTC8, IQCE, TLK2, EEF2K, INPP5E, BIN1, RPE65, CCDC61, QTRT1, SEC13, COL11A1, NOTCH3, SF3B4, DBH, CEP72, NME7, PAFAH1B1, CCDC74B, BCL11A, CELSR2, YWHAQ, RPS27, CFAP58, KRI1, CFAP52, NOTCH2, AFF3, VPS41, PTRH2, YBX3, ESCO2, SRI, SEC62, STOML2, PDHB, ORC1, ARSL, FAM111A, STIP1, TRAF6, IFT54, AKTIP, DGKD, DNAI1, PPIL2, PPP1R7, CFAP65, DNALI1, CTBS, EVC2, GAS2L1, ODAD4, RUNX2, NOG, APEH, MORN5, POR, FCF1, LBR, AKAP9, DKC1, FBN1, VCP, SUMF1, PLS3, LDHB, SH3PXD2B, HS2ST1, TMEM67, SMC3, LDHA, STOM, EIF2AK3, ACTC1, LMNA, B9D1, PPM1D, METAP2, MYH9, ORC4, HCCS, DOCK6, INPP5A, IFT81, DCPS, ANXA2, SAXO6, COPB1, GALNS, MAT2A, NODAL, HSPA13, CUTC, CEP89, NSDHL, DCTN2, IFT140, DYNC2H1, CEP63, ADRM1, CFAP44, RBBP9, NAPG, CROCC, VANGL1, NARS2, IFT20, MCHR1, IL1RN, DRC11, NUDT9, IFT43, ESF1, ATP1B1, IFT52, PPP2R1A, KCNJ2, CRX, IMPDH1, NLRP3, ROPN1L, TCTN1, ALX1, CYRIA, DUS1L, POLH, DNAJB6, CFAP61, LATS1, ABCB6, MLF1, PAM, VPS13B, PTPN11, SETD2, SPAG1, FBL, CYP51A1, GDI1, LRRC74A, GORAB, PLOD2, LMX1B, TMEM231, CTSK, DDX3X, CHMP4B, IFT27, LRRC23, CAPS, TRAF4, PHEX, PDGFRA, CEP104, SOS1, GMDS, KANSL2, FGFR2, CCT5, ACOT11, MLEC, ARL6, ODAD1, MPPED1, NEK1, ALX3, OSTM1, TTLL7, FBN2, CEP20, IQCB1, ESYT2, NEK8, SALL1, TMEM65, ELAVL1, FGFR3, SAMD15, TNRC6C, CHST14, CLIC1, SEC63, PNPLA6, RAB7A, IFT38, CNTRL, ACTN1, CCT6A, NIPSNAP3A, MMP2, IFT172, MAPRE2, GALNT3, WDPCP, DHCR24, PTDSS1, GREM1, DNAAF1, MAFB, MOGAT2, WNT3, BOP1, RAB23, CCDC15, POC1A, IDUA, RSL24D1, LZTFL1, PRDX4, RAB33B, HGSNAT, TNXB, LMBR1, TMEM237, AGBL3, TUBGCP4, PI4KA, ANO5, SLCO5A1, ENDOU, EVC, RPL10A, WHRN, UBE2E2, RD3, MEGF6, UBE2V1, MAPRE1, PEX7, CREB3L1, HAUS5, DLX5, RPGRIP1, LOXHD1, CDC14A, NME5, TNPO3, PCID2, FN1, NPHP1, CCDC181, AK1, NOX5, PPIF, GNPTG, TGFB1, CDT1, MGP, RSPH14, SYNJ1, B3GAT3, USH1C, DNAL1, ACADS, SMARCAL1, FUS, DCTN3, HAUS3, TYROBP, PGM1, KIF21B, CCDC8, DNAAF11, BMPER, GUCY2F, KAT6A, ZMPSTE24, SEPSECS, TBX5, NDEL1, KRAS, NPHP3, EIF3I, TUBGCP3, CYS1, RHBG, USP33, OSBPL1A, NPM1, CFAP263, CEP350, ORAI1, CCDC170, CLASP1, TBCE, TUBE1, CIB2, TRPC6, HSPD1, SREBF2, MAPRE3, TEKT3, EMC3, DNAAF5, FZR1, SGSH, HUWE1, PTEN, PPP4R4, EGR3, GALNT1, SRSF4, ORC6, TGFBR1, BBS1, CFAP100, PYCR1, INVS, TCOF1, PNKP, TFDP1, IFT122, RNF146, GLG1, TBC1D19, DNAJB1, MYCN, SSNA1, ACP5, CENPE, TUBA4A, IHH, FBLN2, HDAC4, PAPSS2, DDAH1, SPAG6, TXNDC9, CETN3, HOXB8, NRCAM, HSPA1L, CLCN4, RARS1, UQCC1, USP24, FGF10, CFAP45, DAP3, RAB4A, GPAM, FLNC, WDR19, CCDC28B, ZMYND10, DYNLL2, TRPS1, PCM1, KIFAP3, UMOD, SP7, RIBC1, KIF3A, SLC1A2, MYL1, P3H1, FAT4, CFH, PGM3, TNFRSF11A, FKBP10, GLI1, SKI, TGFBR2, AK8, FBLN1, PHGDH, CDK5RAP2, FNDC3B, CDKL5, NRBP1, TTC21B, CEP76, NAT10, POLR1D, KCNJ13, CALD1, NEK7, TRAM1, ADI1, WNT7A, MRPL3, SPA17, ARID1B, CLRN1, IFT22, NUDT14, EXT1, CAPRIN2, CEP170, EBP, CRTAP, DDX39B, DDR2, CEP19, AMMECR1, PCYT1A, OFD1, RAB10, TRAPPC2, IFT46, ARL13B, EEF2, GSTK1, CEP68, RAP2C, COL1A1, ARPC1A, TNC, SERPINI2, NAPB, LFNG, LEMD3, DCHS1, TEKT5, ENO2, CCN6, ERMP1, UBE2G1, CFAP36, TSHR, PDE4D, KLKB1, SMARCA4, ENDOG, CNTROB, ANO8, TTPAL, PIBF1, SH3BP2, GSTA1, PMM2, HAUS4, UBE2L3, PKM, MRPL38, RPGRIP1L, DNAH1, CEP70, WRAP73, NEK2, SV2C, ANKS1A, PLK1, SSTR3, SLCO2A1, SMAD4, DYNC1I2, KLC4, CEP78, TEKT2, SMO, RP2, EIF6, HCN4, ACTA2, CTR9, GSC, SNRPB, DGKI, CCDC63, RNF2, KCND3, TUB, ZCCHC9, CASR, RBM8A, ACTR1A, IKBKG, BBS4, RPS19, GNPAT, PRKAR2A, PRKAR1A, FMN1, TERT, SPATA7, RSPH6A, IFT74, LIFR, GUSB, ZNHIT6, ELMOD3, FOXG1, TUBB, ACADM, KIF22, MEGF10, ACAN, INTU, RECQL4, PRKACB, GSTT1, FLNB, ABCF2, UNC119, CTNNB1, HSF1, FGF9, DTWD1, IFT57, MTAP, CDC6, HOXA11, AGPS, SKP1, ABCC9, AIPL1, PIN1, CFAP410, RNGTT, BRPF1, SPAG16, RUVBL1, GCLC, PCIF1, BMPR1B, FEZ1, HAUS6, CUL7, DNAI3, SASS6, ILK, MMP14, USH1G, TTLL3, HSPA8, RP1, PDSS1, ATP6V0A2, DYNLRB1, TOPORS, SNRNP40, PMM1, ACAT1, FGFR1, HSP90AA1, AS3MT, LRRC56, CEP43, CNTN1, HARS1, CEP164, EOGT, ATP6V1B2, IFT80, TARS1, CSPP1, TBX3, POC5, NEDD1, UBE2N, ALDOC, ENPP1, ANXA4, WDR35, IFT25, TPPP3, DNAH8, MNS1, NEXN, CAMK1D, TWIST1, HSPA12B, SUFU, CIMAP3, STX16, SPEF2, IDS, ARRB2, SMARCA2, CILK1, TRPV4, CTTNBP2NL, KDM1B, BICC1, VPS13D, SBDS, PDE1C, H2AC20, GUCY2D, BBS9, PDE11A, TBX4, KAT6B, RAF1, PDE6D, SRM, SLC35D1, POMT2, DAB2IP, ARID4B, CCNQ, CYB5D1, SULF1, HES7, AKT1, BPNT2, ATXN10, CEP192, PCARE, CDH23, ALMS1, PARVB, RTRAF, PPIB, GDF6, EZH2, YWHAG, ARID1A, TCIRG1, ERI1, MAPK14, TBX2, PSAT1, COG1, NNT, ARHGAP33, CRB2, TRIP11, SLC34A3, SLC39A13, KALRN, KIF9, CHRNA7, TULP1, GTPBP1, BHLHA9, SESN1, DRC4, MORN3, PRKACA, RPS2, PSPH, CFAP57, ETV5, CEP97, EEF1A1, KCNC2, CREBBP, AKNA, BMP2, ZIC3, IFT56, TAF9, DNAAF10, XYLB, CRB1, MSX2, PIGG, TUBG1, PRIM2, NBN, TP63, SCUBE1, PGAP1, LRAT, S100A11, PPP2CB, C11orf16, SHOX, CCDC42, LRRC7, TRIT1, ANKRD11, RAN, PDIA3, NOS1AP, NINL, ATP5F1B, HYDIN, ATMIN, RPH3A, KIF3B, PIGS, ROR2, BBS7, FUCA1, EIF4A2, KIF2A, NFIX, TSC1, PITX1, MAN2B1, DLL3, NTPCR, TRAPPC5, CEP57, MAN2C1, OTUD6B, TUBB2B, TM9SF3, CDK1, ALX4, PRDX5, LRP5, MESP2, WNT1, KCNJ12, CACNA1H, PTHLH, GLI3, BIRC2, CELSR1, NONO, CPLANE1, LPIN2, ANK2, LCA5, DMP1, HSP90AB1, CAT, CEP290, DPYSL2, ACOX1, CDH3, ANKRD28, RASGRP2, KIF16B, MYCBP, PRG4, ELP1, TUBB4A, RSPH10B, DNAAF2, CMTR1, TMEM138, RSPH9, RAB3GAP2, RACK1, TTLL2, ACTG1, THPO, SALL4, RNF175, DNAH11, PRKCSH, IFITM5, GSK3B, NIN, PTH1R, CCT2, ACTB, SPICE1, NME1, ZFHX3, ESRP1, CDKL1, B9D2, PPIE, HOXA13, NME8, DRC3, RSPH4A, SLC26A2, FGF8, RAD21, TENM4, FARSA, FUZ, FAM162A, ALPL, SOST, PLPBP, ANTXR2, SOX11, DNAAF3, PLK4, NPHP4, MAPK15, LRRC57, OBSL1, TTC21A, SLU7, RPS3, EZR, PACRG, SULT1B1, ADGRV1, ANKMY2, PLEKHM1, TYMS, RIBC2, PPIA, TBC1D31, FAM20C, ATP6V0D1, PKHD1, HAUS2, EIF5A, DOLPP1, RAE1, HS6ST1, GSTP1, CCDC40, ATP6V1E1, TFG, CCT4, GTPBP4, CEP250, GLI2, CC2D2A, RFX2, MMP13, PRKAR2B, COL9A2, ERP29, PFAS, TREM2, CPLANE2, TMEM216, MNX1, GATD3, KCTD16, SCARF2, HAP1, VANGL2, FOXJ1, TBXAS1, NOTCH1, BBS10, CDK5, POP1, IDH2, FKBP1A, COMP, SFPQ, CENPF, GUCY1B1, DNAJA4, BANF1, UBA1, NDRG1, STK10, MDP1, PHF14, GOLGA3, DYNC1LI1, NUP58, DISC1, VIM, GHR, PHB1, DNMT3A, KIF7, HSPA5, DVL1, NSD1, TUBB4B, RSPH1, GNAS, VHL, IFT70A, GMPPB, UXS1, PTPDC1, YWHAE, SEC16A, COLGALT2, BTF3L4, LRRC45, DNM2, RPGR, BPTF, KMT5B, XPNPEP3, EEF1A2, CFAP251, ODAD2, PRPF4, P4HA1, ABCD3, B4GALT7, UGT3A2, PPP1CC, RDH12, CETN2, MANEAL, INPPL1, GNS, NKX3-2, TBX15, SRF, ANKRD26, DNAH5, PAM16, IFT88, NOTO, PCNT, GLIS2, SNX2, DARS1, DNM1, MYO1D, GNAI2, OSCP1, PCDH15, TCTN3, GNB3, ANKH, ARF1, CSNK1D, PPM1E, IDH1, INPP4A, SERPINF1, EP300, PPM1G, E2F4, ZDHHC8, PRXL2A, HYLS1, NIPBL, PTPRC, PRKN, FGF23, RAB11A, MRPS9, COL1A2, RBSN, ZNF423, CLPX, HSPG2, DBT, CANT1, SDCCAG8, CTNND2, BMP1, FOXH1, DPH6, CTSA, CHSY1, LRRC59, DNAI2, FBN3, DYNC1H1, PDZD7, AHCY, TRIM32, SERPINB3, ODAD3, CA2, GPC6, TUBGCP2, DYNLT1, LRRK2, CEP152, OLA1, KCNA10, BRAF, ADAMTSL2, SOD1, GJA1, ISOC1, PDE4B, LRRC15, CFAP206, PTCH1, RPSA, DNAH9, PLCG1, ACVR1, AGA, RAB1A, USH2A, RAB2A, TNFSF11, DCTN1, TMEM33, AHI1, B3GALT6, MKS1, NUDC, NOTCH4, CHST3, SHH, CFAP20, ANXA7, LRP4, CLCN7, DYNLL1, PLBD1, WDR11, RRN3, SHANK3, CSNK1E, FERMT3, MATN3, DLX3, FBXW4, GNPTAB, RHCG, MIB1, SIX1, TCP1, RFX3, CEP83, MEGF8, SOX9, HDAC8, ARL3, POU3F2, PGM2, COL9A1, ARPC4, PRDX1, ANXA5, BCHE, BBIP1, NXNL2
Column: Data_Sheet_1.XLSX-Sheet1-Cilia_skeletal_genes
Caption: genes causing skeletal diseases and over 850 genes involved in cilia proteome (Supplemental Table **S1**)  List of skeletal/cilia genes included in our custom-made array-CGH design  Click here for additional data file

Paper: PMC6048219
